Paper: PMC8404348
Gene lists read by software from the paper's tables and supplementary files (Rummagene). Names were converted to human gene symbols, whatever the organism studied; row order is not kept.

Column: 12711_2021_Article_662.nxml--Gene_variants
Genes (6): PRKAG3, SYNGR2, NR6A1, MSTN, MC4R, RYR1
